Paper: PMC5237514
Gene lists read by software from the paper's tables and supplementary files (Rummagene). Names were converted to human gene symbols, whatever the organism studied; row order is not kept.

Column: 12891_2016_Article_1375.nxml--Baseline_to_2-month_change_in_serum_levels
Caption: to 2-month follow-up correlated significantly with change in WOMAC pain with correlation coefficients ranging −0.**3**  Non-parametric correlation of change in serum cytokine and neurotransmitter levels from baseline to 2-months with change in WOMAC pain at 2-month post-injection in painful TKA, showing statistically significant associationsIL2IL7IL8IL9IL16IL12p70GCSFIFN gammaIP10MCPMIP1bTNF-alphaVEGF
Genes (8): CSF3, CXCL8, IL16, IL2, IL7, IL9, TNF, VEGFA
